Paper: PMC8414682
Source: Rummagene, which extracts columns of genes from supplementary tables. Genes are given as human symbols even where the study used another organism, and not in the table's order.

Column: 12920_2021_Article_1062.nxml--RefSeq
Caption: CAD. At least 17 of the TRACs were readily associated with T-cell function (Table **4**)  TRACs related to T cell and Treg functionAP3M2CHST10CYTIPDGKADLG1EPS15FOXP4-AS1GATSL3GPR56NUP54PHGDHPLCG1PPARARAD52SCINTIA1AHRRHIP1RICOSLGIKZF4IRF4LRBASMYD3STRIP1TRIM28TCF3
Genes (21): BBS2, FCHSD2, SERPIND1, TMEM161A, RFWD3, BLCAP, SLC25A46, TSBP1, CDH13, MTHFD1L, A1BG, COMMD5, SLC6A20, PSORS1C1, ZGPAT, SLC25A25, SLC12A1, PLA2G10, THADA, MMP17, FBN3

Column: 12920_2021_Article_1062.nxml--Symbol
Genes (25): LRBA, CASTOR1, IRF4, DGKA, SMYD3, ADGRG1, TCF3, STRIP1, DLG1, AP3M2, PHGDH, CYTIP, PPARA, CHST10, SCIN, RAD52, TRIM28, PLCG1, ICOSLG, IKZF4, EPS15, HIP1R, AHRR, NUP54, TIA1
